Paper: PMC6971204
Gene lists read by software from the paper's tables and supplementary files (Rummagene). Names were converted to human gene symbols, whatever the organism studied; row order is not kept.

Column: fgene-10-01323.nxml--Gene
Caption: of the LASSO Cox model. Parameters for building multivariate COX model are shown in **Table 3**  Parameters for building multivariate COX modelSQSTM1AHSA1VNN2SMG5SRXN1GLS
Genes (6): AHSA1 GLS SMG5 SQSTM1 SRXN1 VNN2
